Gene lists read by software from the paper's tables and supplementary files (Rummagene). Names were converted to human gene symbols, whatever the organism studied; row order is not kept.

Genes (27): ALDOA ALDOC APOB CYP1A1 CYP1A2 H2AZ1 HLA-DOA LEP LYZ MT-ATP6 MT-ATP8 MT-CO1 MT-CO2 MT-CO3 MT-CYB MT-ND1 MT-ND2 MT-ND3 MT-ND4 MT-ND4L MT-ND5 MT-ND6 MX1 RAG1 RHO SERPINA7 SRY
Column: 1471-2148-7-216.nxml--Unnamed_0

Paper: PMC2245807
